Gene lists read by software from the paper's tables and supplementary files (Rummagene). Names were converted to human gene symbols, whatever the organism studied; row order is not kept.

Genes (5): SDHA, CDKN2C, POLR2A, CDKN2A, DLL3
Column: v1.xml-Table_6-Gene

Genes (12): PLAT, DLL3, CDKN2C, TMEM100, LTF, TAGLN, SDHA, SLC4A4, GRIA2, EGFR, BMP2, OLIG2
Column: v1.xml-Table_7-Unnamed_0

Paper: PMC5267342
